Paper: PMC7086370
Source: Rummagene, which extracts columns of genes from supplementary tables. Genes are given as human symbols even where the study used another organism, and not in the table's order.

Column: thnov10p4183.nxml--Gene
Caption: Table **3**  Biological implications of YY1 on hallmarks of cancerCDKN2Ac-MycAKTp21Rbp53DR5FASNF-κBBimMCT1GLUT3G6PDVEGFHIF-1αMMP14CDH1INO80IL1BPD-L1
Genes (24): AKT1, APC, ARHGAP24, CDH1, CDKN2A, CDKN3, CXCR4, DEK, EGFR, ERBB2, G6PD, IL6, KLF4, MAP1LC3B, MT-CO2, MYC, RYBP, SLC26A2, SLC2A3, TCEAL1, TNFRSF10B, TPPP, VEGFA, VEGFB

Column: thnov10p4183.nxml--Related_Genes
Caption: Table **3**  Biological implications of YY1 on hallmarks of cancerCDKN2Ac-MycAKTp21Rbp53DR5FASNF-κBBimMCT1GLUT3G6PDVEGFHIF-1αMMP14CDH1INO80IL1BPD-L1
Genes (14): AKT1, CD274, CDH1, CDKN2A, FAS, G6PD, IL1B, INO80, MMP14, MYC, SLC2A3, TCEAL1, TNFRSF10B, VEGFA
